Paper: PMC11633049
Source: Rummagene, which extracts columns of genes from supplementary tables. Genes are given as human symbols even where the study used another organism, and not in the table's order.

Column: IID3-12-e70093-s003.xls-Supplementary_Table1-Supplementary_Table_1_Differences_in_expression_of_24_AR-DEGs_between_TAO_and_control_groups
Genes (24): CANX, FOS, FKBP1B, BNIP3, MAPK9, BNIP3L, UVRAG, CX3CL1, LAMP2, CDKN1A, TNFSF10, TUSC1, ATF6, PPP1R15A, MBTPS2, SH3GLB1, CTSB, SAR1A, CXCR4, SERPINA1, CAPN2, ST13, WIPI1, MYC

Column: IID3-12-e70093-s001.xls-Supplementary_Table2-Supplementary_Table_2_6_DSGs_obtained_by_three_different_machine_learning_algorithms_SVM-RFE_RF_and_LASSO
Genes (20): CANX, FKBP1B, TUSC1, ATF6, UVRAG, ST13, WIPI1, MBTPS2, BNIP3L, MAPK9, SH3GLB1, LAMP2, MYC, TNFSF10, CDKN1A, CTSB, FOS, SERPINA1, BNIP3, CAPN2

Column: IID3-12-e70093-s001.xls-Supplementary_Table2-Unnamed_1
Genes (10): SAR1A, MBTPS2, FOS, CXCR4, SERPINA1, CTSB, PPP1R15A, MYC, TNFSF10, UVRAG

Column: IID3-12-e70093-s001.xls-Supplementary_Table2-Unnamed_2
Genes (10): CTSB, FOS, MAPK9, CXCR4, SERPINA1, MYC, UVRAG, BNIP3L, SH3GLB1, TNFSF10
